Paper: PMC10045993
Gene lists read by software from the paper's tables and supplementary files (Rummagene). Names were converted to human gene symbols, whatever the organism studied; row order is not kept.

Column: Table4.xlsx-Table_S4-external_gene_name
Caption: Click here for additional data file
Genes (243): ACE ACOX1 ACVR2A ADAMTS2 ADCY10 ADGRG2 AFG2A ANAPC1 ANAPC7 AP3B1 APOB AR ARMC2 ASPM ATM ATRX AURKA AURKC AXL B4GALNT1 BAX BCAP31 BCL6 BIRC3 BNC1 BPY2 BRCA2 BRDT BRIP1 BTG1 BUB1 BUB1B BUB3 C14orf39 CALR CALR3 CATSPER1 CATSPER2 CCNB1IP1 CCNE1 CDK16 CDY1 CDY2A CFAP69 CFAP91 CHD5 CIB1 CLDN11 CNTRL CRKL CRTAP CYP26B1 DAZ1 DAZ2 DAZ3 DAZ4 DIAPH2 DLEC1 DMC1 DMRT1 DNM2 DNMT3A DPY19L2 DZIP1 EDN1 EDNRA ERCC1 FAM50A FANCA FANCD2 FBXO43 FIGLA FKBP6 FMN2 FOXJ1 FSHB FSHR FZR1 GALNT3 GAMT GGN GGT1 GHSR GJA1 GJB3 GLI1 GOLGA2 GPX4 H3-3A HERC2 HEXB HFM1 HOXA11 HSF2BP IFT27 IFT81 IGF2R IMMP2L INSL3 INSR JAG2 JAM3 KIT KLHL10 KMT2D KRT9 LARP7 LFNG LGR4 LRRC8A LRRK2 LZTFL1 M1AP MAK MASTL MEI1 MEIOB MERTK MLH1 MLH3 MNS1 MOV10L1 MRE11 MSH4 MSH5 MSH6 MST1 MSX1 MSX2 MYH9 NANOS1 NBN NCAPD2 NCAPD3 NCAPH NEK2 NME8 NOBOX NOTCH1 NPAP1 NPHP1 NPR2 NR0B1 NSUN2 NUMA1 PAFAH1B2 PANX1 PATZ1 PAX5 PDE3A PGAM2 PGM3 PLCB1 PMFBP1 PNLDC1 PPP2CA PPP2R1A PRKACG PROK2 PSMC3IP PUM1 RAD21 RAD50 RAD51 RAD51B RAD51C RAD51D RAD54B RAD54L RB1 RBBP8 REC114 RNF212 ROS1 RPA1 RPL10L RSPH1 SBF1 SCAPER SEPTIN12 SEPTIN6 SETX SGO1 SGPL1 SHOC1 SIAH1 SLC26A8 SLX4 SMAD4 SMC1A SMC3 SOD1 SOHLH1 SOHLH2 SOX17 SOX9 SPATA16 SPEF2 SRC STAG1 STAG2 STAG3 STK11 SUN5 SYCE1 SYCP2 SYCP3 SYNE1 SYNE2 SYNE4 TAF4B TBC1D20 TDRD7 TDRD9 TERB1 TEX11 TEX14 TEX15 TOP2A TOP3A TOP6BL TP63 TRIM27 TRIP13 TSGA10 TSPY1 TTC21A TUBB8 TUBG1 TUBGCP2 TUBGCP4 TUBGCP6 UBB USP9Y VIPAS39 WASHC5 WDR48 WEE2 WNT4 WNT5A XRCC2 YY1 ZMYND15

Column: Table5.xlsx-Table_S5-Table_S5_Main_functions_of_the_17_meiosis-related_genes_differentialy_expressed_in_the_testicle_in_comparison_to_the_ovary
Caption: Click here for additional data file
Genes (17): ADAD1 BRDT DAZL DDX4 GTSF1 HORMAD1 MAEL MAJIN OOEP SERPINA5 SOX9 SPATA22 SYCE1 SYCP3 TDRD1 TDRD12 TEX11

Column: Table6.XLSX-GV_vs_MII_AMA-GV_vs_MII_oocytes_AMA; Table6.XLSX-GV_vs_MII_YMA-GV_vs_MII_oocytes_YMA; Table6.XLSX-AMA_vs_YMA_GV-AMA_vs_YMA_GV; Table6.XLSX-AMA_vs_YMA_MII-AMA_vs_YMA_MII; Table6.XLSX-Testicle_vs_Ovary_6_wpc-Testicle_vs_Ovary_6_wpc; and 3 more
Caption: Click here for additional data file
Genes (668): ACE ACOX1 ACSBG2 ACTR2 ACTR3 ACVR2A ADAD1 ADAM18 ADAM28 ADAM29 ADAMTS2 ADCY10 ADCYAP1R1 ADGRG2 ADIG AFG2A AGFG1 ALKBH5 ANAPC1 ANAPC10 ANAPC11 ANAPC13 ANAPC15 ANAPC16 ANAPC2 ANAPC4 ANAPC5 ANAPC7 ANKRD31 ANKRD49 AP3B1 APOB AR ARID4A ARID4B ARMC2 ASF1B ASPM ASZ1 ATAT1 ATM ATP1A4 ATP2B4 ATRX AURKA AURKC AXL AZIN2 B4GALNT1 BAD BAG6 BAX BCAP31 BCL2L1 BCL2L10 BCL2L11 BCL2L2 BCL2L2-PABPN1 BCL6 BIRC3 BMAL1 BNC1 BOLL BORA BPY2 BPY2B BPY2C BRCA2 BRD2 BRDT BRIP1 BTBD18 BTG1 BUB1 BUB1B BUB3 C14orf39 C1orf146 C3orf62 CABS1 CADM1 CALR CALR3 CATSPER1 CATSPER2 CATSPER3 CATSPER4 CATSPERB CATSPERD CATSPERG CATSPERZ CCDC136 CCDC169-SOHLH2 CCDC63 CCDC87 CCIN CCNA1 CCNB1IP1 CCNB2 CCNB3 CCNE1 CCNE2 CCNI CDC16 CDC20 CDC23 CDC25A CDC25B CDC25C CDC26 CDC27 CDK16 CDK2 CDY1 CDY1B CDY2A CDY2B CDYL CELF3 CEP131 CETN2 CFAP157 CFAP54 CFAP69 CFAP97 CHD5 CHFR CIB1 CIMAP1A CKS2 CLDN11 CLMN CLOCK CNBD2 CNR1 CNTD1 CNTRL CREB3L4 CREM CRKL CRTAP CSNK2A2 CYLC1 CYLC2 CYP26B1 DAZ1 DAZ2 DAZ3 DAZ4 DAZAP1 DAZL DDX20 DDX25 DDX4 DEDD DEFB118 DHX36 DIAPH2 DLEC1 DMC1 DMRT1 DMRTC2 DND1 DNM2 DNMT3A DNMT3L DPCD DPY19L2 DRC7 DRC9 DUSP1 DZIP1 E2F1 EDN1 EDNRA EFCAB9 EIF5A2 ELL3 ERCC1 EREG ESPL1 EXD1 EXO1 FAM50A FAM9A FAM9B FAM9C FANCA FANCD2 FBXO43 FBXO5 FIGLA FIGNL1 FKBP6 FMN2 FOXA3 FOXJ1 FOXJ2 FOXJ3 FSHB FSHR FZR1 GAL3ST1 GALNT3 GALNTL5 GAMT GGN GGNBP2 GGT1 GHSR GJA1 GJB3 GK2 GLI1 GMCL1 GMCL2 GOLGA2 GOLGA3 GORASP2 GPR3 GPX4 GTSF1 H1-1 H1-6 H1-7 H1-8 H2AX H3-3A HERC2 HERC4 HERPUD2 HEXB HFM1 HMGB2 HOOK1 HORMAD1 HORMAD2 HOXA10 HOXA11 HSF2 HSF2BP HSPA2 HUS1 HUS1B IFT20 IFT25 IFT27 IFT81 IGF2R IL1A IMMP2L INCENP ING2 INHBB INPP5B INSL3 INSR JAG2 JAM3 KATNAL1 KDM2B KDM3A KHDRBS1 KIF18A KIT KLC3 KLHDC3 KLHL10 KMT2D KRT9 LARP7 LFNG LGR4 LIF LIMK2 LRGUK LRRC8A LRRK2 LZTFL1 M1AP MAEL MAJIN MAK MAPK15 MARF1 MAS1 MASTL MCMDC2 MDK MEA1 MEI1 MEI4 MEIG1 MEIKIN MEIOB MEIOC MERTK METTL14 METTL3 MGAT4D MLH1 MLH3 MND1 MNS1 MORC1 MORN2 MOS MOV10L1 MRE11 MROH2B MSH4 MSH5 MSH6 MST1 MSX1 MSX2 MYBL1 MYCBP MYCBPAP MYH9 NANOS1 NANOS2 NANOS3 NBN NCAPD2 NCAPD3 NCAPH NCAPH2 NDC1 NDC80 NDRG3 NEK2 NKAPL NLRP14 NME5 NME8 NOBOX NOTCH1 NPAP1 NPHP1 NPM2 NPPC NPR2 NR0B1 NR2C2 NSUN2 NUF2 NUMA1 OAZ3 ODF1 ODF2 ODF4 OOEP OR7C1 OSGIN2 OVOL1 PAFAH1B2 PAFAH1B3 PAIP2 PANX1 PAQR5 PAQR7 PAQR8 PARP11 PATZ1 PAX5 PCDH11Y PCYT1B PDE3A PDIK1L PDILT PGAM2 PGM3 PHC2 PIWIL1 PIWIL2 PIWIL3 PIWIL4 PKMYT1 PLCB1 PLD6 PLEKHA1 PLK1 PMCH PMFBP1 PNLDC1 PPP2CA PPP2R1A PRDM7 PRDM9 PRDX4 PRKACG PRKAG1 PRM1 PRM2 PRM3 PROK2 PRSS21 PSMA8 PSMC3IP PSMD13 PSME4 PTN PTTG1 PUM1 RACGAP1 RAD1 RAD21 RAD21L1 RAD23B RAD50 RAD51 RAD51AP1 RAD51B RAD51C RAD51D RAD54B RAD54L RAI14 RB1 RBBP8 RBM7 RBMY1B RBMY1F RBMY1J REC114 REC8 RFX2 RGN RGS2 RHBDD1 RIMBP3 RIMBP3B RIMBP3C RNF114 RNF151 RNF17 RNF212 RNF212B ROPN1B ROS1 RPA1 RPL10L RPL39L RPS6KA2 RSPH1 RUVBL1 SBF1 SCAPER SCMH1 SEBOX SEPTIN1 SEPTIN12 SEPTIN2 SEPTIN4 SEPTIN6 SEPTIN7 SERPINA5 SETX SFMBT1 SGO1 SGO2 SGPL1 SHCBP1L SHISA6 SHOC1 SIAH1 SIRT1 SIRT2 SKIL SLC22A16 SLC25A31 SLC26A8 SLC2A14 SLC2A8 SLC4A2 SLC9C1 SLCO4C1 SLX4 SMAD4 SMC1A SMC1B SMC2 SMC3 SMC4 SNRPA1 SOD1 SOHLH1 SOHLH2 SOX17 SOX8 SOX9 SPA17 SPACA1 SPAG11B SPAG4 SPAG8 SPANXA1 SPANXA2 SPATA16 SPATA19 SPATA2 SPATA20 SPATA22 SPATA24 SPATA25 SPATA31A1 SPATA31A3 SPATA31A5 SPATA31A6 SPATA31A7 SPATA31C2 SPATA31D1 SPATA31D3 SPATA31D4 SPATA31E1 SPATA32 SPATA46 SPATA6 SPATA6L SPATA9 SPATC1L SPDYA SPEF2 SPEM1 SPIN1 SPIRE1 SPIRE2 SPMAP2 SPMIP6 SPMIP7 SPO11 SPOCD1 SRC SSTR1 SSTR2 SSTR3 STAG1 STAG2 STAG3 STK11 STK35 STRA8 STRBP SUN1 SUN2 SUN3 SUN5 SYCE1 SYCE1L SYCE2 SYCE3 SYCP1 SYCP2 SYCP2L SYCP3 SYNE1 SYNE2 SYNE3 SYNE4 TAF1L TAF4B TAF7L TBATA TBC1D20 TBC1D21 TBPL1 TCFL5 TCP11 TDRD1 TDRD12 TDRD5 TDRD6 TDRD7 TDRD9 TDRKH TDRP TERB1 TESK1 TESK2 TESMIN TEX11 TEX12 TEX14 TEX15 TEX19 TMEM119 TMEM203 TNP1 TNP2 TOP2A TOP3A TOP6BL TOPAZ1 TP63 TPGS1 TPPP2 TRIM27 TRIP13 TSGA10 TSNAX TSNAXIP1 TSPAN8 TSPY1 TSPY10 TSPY2 TSPY3 TSPY4 TSPY8 TSSK1B TSSK2 TSSK3 TSSK4 TSSK6 TTC21A TTK TUBB8 TUBG1 TUBG2 TUBGCP2 TUBGCP3 TUBGCP4 TUBGCP5 TUBGCP6 TXNDC2 TXNDC8 TXNRD3 TYRO3 UBB UBE2B UBR2 USP17L2 USP42 USP9Y UTP14C VCX VIPAS39 WASHC5 WBP2NL WDR33 WDR48 WEE2 WFDC2 WIPF3 WNT4 WNT5A XRCC2 XRN2 YBX2 YBX3 YTHDC1 YTHDC2 YTHDF2 YY1 ZCWPW1 ZFP41 ZFP42 ZFY ZGLP1 ZMYND15 ZNF296 ZNF318 ZNF35 ZNF541 ZNF628 ZSCAN2 ZSCAN21 ZW10

Column: Table6.XLSX-PCOS_vs_Control_MII-PCOS_vs_Control_MII; Table6.XLSX-Terato_vs_Control_sperm-Terato_vs_Control_sperm
Caption: Click here for additional data file
Genes (606): ACE ACOX1 ACSBG2 ACTR2 ACTR3 ACVR2A ADAD1 ADAM18 ADAM28 ADAMTS2 ADCY10 ADCYAP1R1 ADGRG2 ADIG AFG2A AGFG1 ALKBH5 ANAPC10 ANAPC11 ANAPC13 ANAPC15 ANAPC16 ANAPC2 ANAPC4 ANAPC5 ANAPC7 ANKRD31 ANKRD49 AP3B1 APOB AR ARID4A ARID4B ARMC2 ASF1B ASPM ASZ1 ATAT1 ATM ATP1A4 ATP2B4 ATRX AURKA AURKC AXL AZIN2 B4GALNT1 BAD BAG6 BAX BCAP31 BCL2L1 BCL2L10 BCL2L11 BCL2L2 BCL6 BIRC3 BMAL1 BNC1 BOLL BORA BPY2 BRCA2 BRD2 BRDT BRIP1 BTBD18 BTG1 BUB1 BUB1B BUB3 C14orf39 C3orf62 CABS1 CADM1 CALR CALR3 CATSPER1 CATSPER3 CATSPERB CATSPERD CATSPERG CCDC136 CCDC63 CCDC87 CCIN CCNA1 CCNB1IP1 CCNB2 CCNB3 CCNE1 CCNE2 CCNI CDC16 CDC20 CDC23 CDC25A CDC25B CDC25C CDC26 CDC27 CDK16 CDK2 CDY1 CDYL CELF3 CEP131 CETN2 CFAP157 CFAP54 CFAP69 CFAP97 CHD5 CHFR CIB1 CIMAP1A CKS2 CLDN11 CLMN CLOCK CNBD2 CNR1 CNTD1 CNTRL CREB3L4 CREM CRKL CRTAP CSNK2A2 CYLC1 CYLC2 CYP26B1 DAZAP1 DAZL DDX20 DDX25 DDX4 DEDD DEFB118 DHX36 DIAPH2 DLEC1 DMC1 DMRT1 DMRTC2 DND1 DNM2 DNMT3A DNMT3L DPCD DPY19L2 DRC7 DRC9 DUSP1 DZIP1 E2F1 EDN1 EDNRA EIF5A2 ELL3 ERCC1 EREG ESPL1 EXD1 EXO1 FAM50A FAM9A FAM9B FAM9C FANCA FANCD2 FBXO43 FBXO5 FIGLA FIGNL1 FKBP6 FMN2 FOXA3 FOXJ1 FOXJ2 FOXJ3 FSHB FSHR FZR1 GAL3ST1 GALNT3 GALNTL5 GAMT GGN GGNBP2 GGT1 GHSR GJA1 GJB3 GK2 GLI1 GMCL1 GOLGA2 GOLGA3 GORASP2 GPR3 GPX4 GTSF1 H1-1 H1-6 H1-7 H1-8 H2AX H3-3A HERC2 HERC4 HERPUD2 HEXB HFM1 HMGB2 HOOK1 HORMAD1 HORMAD2 HOXA10 HOXA11 HSF2 HSF2BP HSPA2 HUS1 HUS1B IFT20 IFT25 IFT27 IFT81 IGF2R IL1A IMMP2L INCENP ING2 INHBB INPP5B INSL3 INSR JAG2 JAM3 KATNAL1 KDM2B KDM3A KHDRBS1 KIF18A KIT KLC3 KLHDC3 KLHL10 KMT2D KRT9 LARP7 LFNG LGR4 LIF LIMK2 LRGUK LRRC8A LRRK2 LZTFL1 M1AP MAEL MAJIN MAK MAPK15 MARF1 MAS1 MASTL MCMDC2 MDK MEA1 MEI1 MEIG1 MEIOC MERTK METTL14 METTL3 MGAT4D MLH1 MLH3 MND1 MNS1 MORC1 MORN2 MOS MOV10L1 MRE11 MROH2B MSH4 MSH6 MST1 MSX1 MSX2 MYBL1 MYCBPAP MYH9 NANOS1 NANOS2 NANOS3 NBN NCAPD2 NCAPD3 NCAPH NCAPH2 NDC1 NDC80 NDRG3 NEK2 NKAPL NLRP14 NME5 NME8 NOBOX NOTCH1 NPAP1 NPHP1 NPM2 NPPC NPR2 NR0B1 NR2C2 NSUN2 NUF2 NUMA1 OAZ3 ODF1 ODF2 ODF4 OOEP OR7C1 OSGIN2 OVOL1 PAFAH1B2 PAFAH1B3 PAIP2 PANX1 PAQR5 PAQR7 PAQR8 PARP11 PATZ1 PAX5 PCYT1B PDE3A PDIK1L PDILT PGAM2 PGM3 PHC2 PIWIL1 PIWIL2 PIWIL4 PKMYT1 PLCB1 PLD6 PLEKHA1 PLK1 PMCH PMFBP1 PNLDC1 PPP2CA PPP2R1A PRDM7 PRDM9 PRDX4 PRKACG PRKAG1 PRM1 PRM2 PRM3 PROK2 PRSS21 PSMA8 PSMC3IP PSMD13 PSME4 PTN PTTG1 PUM1 RACGAP1 RAD1 RAD21 RAD21L1 RAD23B RAD50 RAD51 RAD51AP1 RAD51B RAD51C RAD51D RAD54B RAD54L RAI14 RB1 RBBP8 RBM7 REC114 REC8 RFX2 RGN RGS2 RHBDD1 RNF114 RNF151 RNF17 RNF212 RNF212B ROS1 RPA1 RPL10L RPL39L RPS6KA2 RSPH1 RUVBL1 SBF1 SCAPER SCMH1 SEPTIN1 SEPTIN12 SEPTIN2 SEPTIN4 SEPTIN6 SEPTIN7 SERPINA5 SETX SFMBT1 SGO1 SGO2 SGPL1 SHCBP1L SHISA6 SHOC1 SIAH1 SIRT1 SIRT2 SKIL SLC22A16 SLC25A31 SLC26A8 SLC2A8 SLC4A2 SLCO4C1 SLX4 SMAD4 SMC1A SMC1B SMC2 SMC3 SMC4 SNRPA1 SOD1 SOHLH1 SOHLH2 SOX17 SOX8 SOX9 SPA17 SPACA1 SPAG4 SPAG8 SPATA16 SPATA19 SPATA2 SPATA20 SPATA22 SPATA24 SPATA25 SPATA31C2 SPATA31E1 SPATA32 SPATA46 SPATA6 SPATA6L SPATA9 SPATC1L SPDYA SPEF2 SPEM1 SPIN1 SPIRE1 SPIRE2 SPMAP2 SPMIP6 SPO11 SPOCD1 SRC SSTR1 SSTR2 SSTR3 STAG1 STAG2 STAG3 STK11 STK35 STRBP SUN1 SUN2 SUN3 SUN5 SYCE1 SYCE1L SYCE2 SYCE3 SYCP1 SYCP2 SYCP2L SYCP3 SYNE1 SYNE2 SYNE3 SYNE4 TAF1L TAF4B TAF7L TBATA TBC1D20 TBC1D21 TBPL1 TCFL5 TCP11 TDRD1 TDRD12 TDRD5 TDRD6 TDRD7 TDRD9 TDRKH TDRP TERB1 TESK1 TESK2 TESMIN TEX11 TEX12 TEX14 TEX15 TEX19 TMEM119 TMEM203 TNP1 TNP2 TOP2A TOP3A TOP6BL TP63 TPGS1 TPPP2 TRIM27 TRIP13 TSGA10 TSNAX TSNAXIP1 TSPAN8 TSPY1 TSSK1B TSSK2 TSSK3 TSSK4 TSSK6 TTC21A TTK TUBG1 TUBG2 TUBGCP2 TUBGCP3 TUBGCP4 TUBGCP5 TUBGCP6 TXNDC2 TXNDC8 TYRO3 UBB UBE2B UBR2 USP42 USP9Y VIPAS39 WASHC5 WBP2NL WDR48 WFDC2 WIPF3 WNT4 WNT5A XRCC2 XRN2 YBX2 YBX3 YTHDC1 YTHDC2 YTHDF2 YY1 ZCWPW1 ZFP41 ZFP42 ZFY ZGLP1 ZMYND15 ZNF296 ZNF318 ZNF35 ZNF541 ZNF628 ZSCAN2 ZSCAN21 ZW10

Column: Table6.XLSX-NOA_vs_OA_testicle-NOA_vs_OA_testicle
Caption: Click here for additional data file
Genes (516): ACE ACOX1 ACSBG2 ACTR2 ADAD1 ADAM18 ADAM29 ADAMTS2 ADCY10 ADCYAP1R1 ADIG AFG2A AGFG1 ALKBH5 ANAPC10 ANAPC11 ANAPC13 ANAPC15 ANAPC2 ANAPC4 ANAPC5 ANAPC7 ANKRD49 AP3B1 AR ARID4A ARID4B ARMC2 ASF1B ASZ1 ATAT1 ATM ATP1A4 ATP2B4 ATRX AURKA AURKC AXL AZIN2 B4GALNT1 BAG6 BAX BCAP31 BCL2L1 BCL2L10 BCL2L11 BCL2L2 BCL6 BIRC3 BMAL1 BNC1 BOLL BORA BPY2B BRCA2 BRD2 BRDT BRIP1 BTBD18 BTG1 BUB3 C3orf62 CABS1 CADM1 CALR3 CATSPER1 CATSPER2 CATSPER3 CATSPER4 CATSPERB CATSPERD CATSPERG CCDC136 CCDC63 CCDC87 CCIN CCNA1 CCNB2 CCNB3 CCNE1 CCNE2 CCNI CDC16 CDC20 CDC25A CDC25C CDC26 CDC27 CDK16 CDY2A CELF3 CEP131 CETN2 CFAP157 CFAP69 CFAP97 CHFR CIB1 CIMAP1A CKS2 CLDN11 CLMN CLOCK CNBD2 CNR1 CNTD1 CNTRL CREB3L4 CREM CRKL CRTAP CSNK2A2 CYLC1 CYLC2 CYP26B1 DAZ2 DAZAP1 DAZL DDX20 DDX25 DDX4 DEDD DHX36 DIAPH2 DMC1 DMRTC2 DND1 DNM2 DNMT3A DNMT3L DPCD DPY19L2 DRC7 DRC9 DUSP1 DZIP1 E2F1 EDN1 EDNRA EIF5A2 ELL3 ERCC1 EREG ESPL1 EXD1 FAM50A FAM9A FAM9B FAM9C FANCD2 FIGNL1 FKBP6 FMN2 FOXA3 FOXJ1 FOXJ2 FOXJ3 FSHR FZR1 GAL3ST1 GALNT3 GALNTL5 GAMT GGN GGNBP2 GHSR GJA1 GK2 GLI1 GMCL1 GOLGA2 GOLGA3 GORASP2 GPX4 GTSF1 HERC2 HERPUD2 HFM1 HMGB2 HOOK1 HORMAD1 HORMAD2 HOXA10 HSF2 HSF2BP HSPA2 HUS1 HUS1B IFT25 IFT27 IFT81 IGF2R IL1A IMMP2L ING2 INHBB INPP5B INSL3 INSR JAG2 JAM3 KATNAL1 KDM2B KDM3A KHDRBS1 KIF18A KIT KLC3 KLHDC3 KLHL10 KMT2D KRT9 LARP7 LFNG LGR4 LIF LIMK2 LRGUK LRRC8A LRRK2 LZTFL1 M1AP MAEL MAJIN MAK MAPK15 MCMDC2 MEA1 MEI1 MEIG1 MEIOB MEIOC MERTK METTL14 METTL3 MLH1 MLH3 MNS1 MORC1 MORN2 MOS MOV10L1 MROH2B MSH4 MSH6 MST1 MSX1 MSX2 MYBL1 MYCBP MYCBPAP MYH9 NANOS1 NANOS3 NBN NCAPD3 NCAPH NCAPH2 NDC80 NDRG3 NEK2 NKAPL NLRP14 NME5 NME8 NOTCH1 NPHP1 NPM2 NPPC NPR2 NR0B1 NR2C2 NUMA1 OAZ3 ODF1 ODF2 ODF4 OOEP OSGIN2 OVOL1 PAFAH1B2 PAFAH1B3 PAIP2 PANX1 PAQR5 PAQR7 PAQR8 PATZ1 PAX5 PCDH11Y PCYT1B PDE3A PDIK1L PDILT PGAM2 PGM3 PHC2 PIWIL1 PIWIL2 PIWIL4 PKMYT1 PLD6 PLEKHA1 PMFBP1 PNLDC1 PPP2CA PPP2R1A PRDM9 PRDX4 PRKACG PRM1 PRM2 PRM3 PROK2 PRSS21 PSMA8 PSMC3IP PSMD13 PSME4 PTN PTTG1 PUM1 RAD21 RAD21L1 RAD23B RAD50 RAD51D RAI14 RB1 RBBP8 RBM7 RBMY1B REC114 REC8 RFX2 RGN RGS2 RIMBP3 RNF114 RNF151 RNF17 RNF212 ROPN1B ROS1 RPA1 RPL10L RPL39L RPS6KA2 RSPH1 RUVBL1 SBF1 SCAPER SCMH1 SERPINA5 SETX SGO1 SGO2 SGPL1 SHCBP1L SHISA6 SIAH1 SIRT1 SIRT2 SLC22A16 SLC25A31 SLC26A8 SLC2A14 SLC4A2 SLC9C1 SLCO4C1 SLX4 SMAD4 SMC1B SMC2 SMC3 SNRPA1 SOD1 SOHLH1 SOHLH2 SOX17 SOX8 SOX9 SPA17 SPACA1 SPAG4 SPAG8 SPANXA1 SPATA16 SPATA19 SPATA2 SPATA20 SPATA22 SPATA24 SPATA25 SPATA31E1 SPATA32 SPATA6 SPATA6L SPATA9 SPATC1L SPDYA SPEF2 SPEM1 SPIN1 SPIRE1 SPIRE2 SPMAP2 SPMIP6 SPO11 SPOCD1 SRC SSTR2 SSTR3 STAG1 STAG3 STK11 STK35 STRA8 STRBP SUN1 SUN2 SUN3 SUN5 SYCE1 SYCE2 SYCE3 SYCP1 SYCP2 SYCP2L SYCP3 SYNE1 SYNE2 SYNE3 TAF4B TAF7L TBATA TBC1D20 TBC1D21 TBPL1 TCFL5 TCP11 TDRD1 TDRD12 TDRD5 TDRD6 TDRD7 TDRD9 TDRKH TDRP TERB1 TESK2 TESMIN TEX11 TEX12 TEX14 TEX15 TEX19 TMEM119 TNP1 TNP2 TOP3A TOP6BL TPGS1 TPPP2 TRIP13 TSGA10 TSNAX TSNAXIP1 TSPAN8 TSPY3 TSSK1B TSSK2 TSSK3 TSSK4 TSSK6 TTC21A TTK TUBB8 TUBG1 TUBG2 TUBGCP2 TUBGCP3 TUBGCP4 TUBGCP5 TUBGCP6 TXNDC2 TXNRD3 TYRO3 UBE2B UBR2 USP42 USP9Y VCX VIPAS39 WDR48 WFDC2 WNT4 XRCC2 XRN2 YBX2 YBX3 YTHDC1 YTHDC2 YTHDF2 YY1 ZCWPW1 ZFP41 ZFP42 ZFY ZMYND15 ZNF318 ZNF35 ZNF628 ZSCAN2 ZSCAN21 ZW10

Column: Table6.XLSX-Testicle_vs_Ovary_adult-Testicle_vs_Ovary_adult
Caption: Click here for additional data file
Genes (603): ACE ACOX1 ACSBG2 ACTR2 ACTR3 ACVR2A ADAD1 ADAM18 ADAM28 ADAMTS2 ADCY10 ADCYAP1R1 ADGRG2 ADIG AFG2A AGFG1 ALKBH5 ANAPC10 ANAPC11 ANAPC13 ANAPC15 ANAPC16 ANAPC2 ANAPC4 ANAPC5 ANAPC7 ANKRD31 ANKRD49 AP3B1 APOB AR ARID4A ARID4B ARMC2 ASF1B ASPM ASZ1 ATAT1 ATM ATP1A4 ATP2B4 ATRX AURKA AURKC AXL AZIN2 B4GALNT1 BAD BAG6 BAX BCAP31 BCL2L1 BCL2L10 BCL2L11 BCL2L2 BCL6 BIRC3 BMAL1 BNC1 BOLL BORA BPY2 BRCA2 BRD2 BRDT BRIP1 BTBD18 BTG1 BUB1 BUB1B BUB3 C14orf39 C3orf62 CABS1 CADM1 CALR CALR3 CATSPER1 CATSPER3 CATSPERB CATSPERD CATSPERG CCDC136 CCDC63 CCDC87 CCIN CCNA1 CCNB1IP1 CCNB2 CCNB3 CCNE1 CCNE2 CCNI CDC16 CDC20 CDC23 CDC25A CDC25B CDC25C CDC26 CDC27 CDK16 CDK2 CDY1 CDYL CELF3 CEP131 CETN2 CFAP157 CFAP54 CFAP69 CFAP97 CHD5 CHFR CIB1 CIMAP1A CKS2 CLDN11 CLMN CLOCK CNBD2 CNR1 CNTD1 CNTRL CREB3L4 CREM CRKL CRTAP CSNK2A2 CYLC1 CYLC2 CYP26B1 DAZAP1 DAZL DDX20 DDX25 DDX4 DEDD DEFB118 DHX36 DIAPH2 DLEC1 DMC1 DMRT1 DMRTC2 DNM2 DNMT3A DNMT3L DPCD DPY19L2 DRC7 DRC9 DUSP1 DZIP1 E2F1 EDN1 EDNRA EIF5A2 ELL3 ERCC1 EREG ESPL1 EXD1 EXO1 FAM50A FAM9A FAM9B FAM9C FANCA FANCD2 FBXO43 FBXO5 FIGLA FIGNL1 FKBP6 FMN2 FOXA3 FOXJ1 FOXJ2 FOXJ3 FSHB FSHR FZR1 GAL3ST1 GALNT3 GALNTL5 GAMT GGN GGNBP2 GGT1 GHSR GJA1 GJB3 GK2 GLI1 GMCL1 GOLGA2 GOLGA3 GORASP2 GPR3 GPX4 GTSF1 H1-1 H1-6 H1-7 H1-8 H2AX H3-3A HERC2 HERC4 HERPUD2 HEXB HFM1 HMGB2 HOOK1 HORMAD1 HORMAD2 HOXA10 HOXA11 HSF2 HSF2BP HSPA2 HUS1 HUS1B IFT20 IFT25 IFT27 IFT81 IGF2R IL1A IMMP2L INCENP ING2 INHBB INPP5B INSL3 INSR JAG2 JAM3 KATNAL1 KDM2B KDM3A KHDRBS1 KIF18A KIT KLC3 KLHDC3 KLHL10 KMT2D KRT9 LARP7 LFNG LGR4 LIF LIMK2 LRGUK LRRC8A LRRK2 LZTFL1 M1AP MAEL MAJIN MAK MAPK15 MARF1 MAS1 MASTL MCMDC2 MDK MEA1 MEI1 MEIG1 MEIOC MERTK METTL14 METTL3 MGAT4D MLH1 MLH3 MND1 MNS1 MORC1 MORN2 MOS MOV10L1 MRE11 MROH2B MSH4 MSH6 MSX1 MSX2 MYBL1 MYCBPAP MYH9 NANOS1 NANOS2 NANOS3 NBN NCAPD2 NCAPD3 NCAPH NCAPH2 NDC1 NDC80 NDRG3 NEK2 NKAPL NLRP14 NME5 NME8 NOBOX NOTCH1 NPAP1 NPHP1 NPM2 NPPC NPR2 NR0B1 NR2C2 NSUN2 NUF2 NUMA1 OAZ3 ODF1 ODF2 ODF4 OOEP OR7C1 OSGIN2 OVOL1 PAFAH1B2 PAFAH1B3 PAIP2 PANX1 PAQR5 PAQR7 PAQR8 PARP11 PATZ1 PAX5 PCYT1B PDE3A PDIK1L PDILT PGAM2 PGM3 PHC2 PIWIL1 PIWIL2 PIWIL4 PKMYT1 PLCB1 PLD6 PLEKHA1 PLK1 PMCH PMFBP1 PNLDC1 PPP2CA PPP2R1A PRDM7 PRDM9 PRDX4 PRKACG PRKAG1 PRM1 PRM2 PRM3 PROK2 PRSS21 PSMA8 PSMC3IP PSMD13 PSME4 PTN PTTG1 PUM1 RACGAP1 RAD1 RAD21 RAD21L1 RAD23B RAD50 RAD51 RAD51AP1 RAD51B RAD51C RAD51D RAD54B RAD54L RAI14 RB1 RBBP8 RBM7 REC114 REC8 RFX2 RGN RGS2 RHBDD1 RNF114 RNF151 RNF17 RNF212 RNF212B ROS1 RPA1 RPL10L RPL39L RPS6KA2 RSPH1 RUVBL1 SBF1 SCAPER SCMH1 SEPTIN1 SEPTIN12 SEPTIN2 SEPTIN4 SEPTIN7 SERPINA5 SETX SFMBT1 SGO1 SGO2 SGPL1 SHCBP1L SHISA6 SHOC1 SIAH1 SIRT1 SIRT2 SKIL SLC22A16 SLC25A31 SLC26A8 SLC2A8 SLC4A2 SLCO4C1 SLX4 SMAD4 SMC1A SMC1B SMC2 SMC3 SMC4 SNRPA1 SOD1 SOHLH1 SOHLH2 SOX17 SOX8 SOX9 SPA17 SPACA1 SPAG4 SPAG8 SPATA16 SPATA19 SPATA2 SPATA20 SPATA22 SPATA24 SPATA25 SPATA31C2 SPATA31E1 SPATA32 SPATA46 SPATA6 SPATA6L SPATA9 SPATC1L SPDYA SPEF2 SPEM1 SPIN1 SPIRE1 SPIRE2 SPMAP2 SPMIP6 SPO11 SPOCD1 SRC SSTR1 SSTR2 SSTR3 STAG1 STAG2 STAG3 STK11 STK35 STRBP SUN1 SUN2 SUN3 SUN5 SYCE1 SYCE1L SYCE2 SYCE3 SYCP1 SYCP2 SYCP2L SYCP3 SYNE1 SYNE2 SYNE3 SYNE4 TAF1L TAF4B TAF7L TBATA TBC1D20 TBC1D21 TBPL1 TCFL5 TCP11 TDRD1 TDRD12 TDRD5 TDRD6 TDRD7 TDRD9 TDRKH TDRP TERB1 TESK1 TESK2 TESMIN TEX11 TEX12 TEX14 TEX15 TEX19 TMEM119 TMEM203 TNP1 TNP2 TOP2A TOP3A TOP6BL TP63 TPGS1 TPPP2 TRIM27 TRIP13 TSGA10 TSNAX TSNAXIP1 TSPAN8 TSPY1 TSSK1B TSSK2 TSSK3 TSSK4 TSSK6 TTC21A TTK TUBG1 TUBG2 TUBGCP2 TUBGCP3 TUBGCP4 TUBGCP5 TUBGCP6 TXNDC2 TXNDC8 TYRO3 UBB UBE2B UBR2 USP42 USP9Y VIPAS39 WASHC5 WBP2NL WDR48 WFDC2 WIPF3 WNT4 WNT5A XRCC2 XRN2 YBX2 YBX3 YTHDC1 YTHDC2 YTHDF2 YY1 ZCWPW1 ZFP41 ZFP42 ZFY ZGLP1 ZMYND15 ZNF296 ZNF318 ZNF35 ZNF541 ZNF628 ZSCAN2 ZSCAN21 ZW10

Column: Table7.xlsx-Table_S7-Genes_co-expressed_with_Oocyte_expressed_protein_OOEP
Caption: Click here for additional data file
Genes (20): DDX3Y DDX43 DPPA5 EIF1AY ESX1 FAM170A KDM5D KHDC1 KHDC1L KHDC3L MAEL MAGEB6 ODAD2 PTPN20 RPS4Y1 RPS4Y2 SPESP1 TMSB4Y USP9Y UTY
